Paper: PMC10602316
Source: Rummagene, which extracts columns of genes from supplementary tables. Genes are given as human symbols even where the study used another organism, and not in the table's order.

Column: pone.0290551.s002.docx-0-Gene1_2
Caption: and endogenous control genes were estimated by linear regression of a cDNA dilution curve (**S1 Table**)  Primers used for real time qPCR quantification.1Genes: Very long-chain acyl-CoA dehydrogenase (ACADVL), acetyl-CoA acetyltransferase 1 (ACAT1), ß-actin (ACTB), acyl-CoA oxidase 2 (ACOX2), apolipoprotein A4 (APOA4), apolipoprotein A5 (APOA5), apolipoprotein C2 (APOC2), CD36 molecule (CD36), CD40 molecule (CD40), carnitine palmitoyl-transferase 1 (CPT1A), liver fatty acid binding protein (FABP1), fibroblast growth factor 21 (FGF21), hydroxymethylglutaryl-CoA synthase 2 (HMGCS2), hypoxanthine phosphoribosyl transferase (HPRT1); nuclear receptor subfamily 1 group H member 3 (LXRA), nuclear factor kappa B subunit 1 (NFKB1), nuclear factor kappa B inhibitor alpha (NFKB1A), peroxisome proliferator-activated receptor alpha (PPARA), peroxisome proliferator-activated receptor gamma coactivator 1-alpha (PPARGC1A), retinoic acid receptor alpha (RARA), retinoic X receptor alpha (RXRA), retinoic X receptor beta (RXRB), retinoic X receptor gamma (RXRG), sterol regulatory element binding transcription factor 1 (SREBP-1), tumor necrosis factor alpha (TNFA), tumor necrosis factor receptor superfamily member 1A (TNFRSF1A).(DOCX)  Click here for additional data file
Genes (24): ACADVL, ACAT1, ACOX2, ACTB, APOA4, APOA5, APOC2, CD36, CD40, CPT1A, FABP1, FGF21, HMGCS2, HPRT1, NFKB1, NR1H3, PPARA, PPARGC1A, RARA, RXRA, RXRB, RXRG, TNF, TNFRSF1A

Column: pone.0290551.s002.docx-0-Gene1_2_1
Genes (21): ACADVL, ACAT1, ACOX2, ACTB, CD36, CD40, CPT1A, FABP1, FGF21, HMGCS2, HPRT1, NFKB1, NR1H3, PPARA, PPARGC1A, RARA, RXRA, RXRB, RXRG, TNF, TNFRSF1A
